Paper: PMC3140559 (part 1 of 3)
Gene lists read by software from the paper's tables and supplementary files (Rummagene). Names were converted to human gene symbols, whatever the organism studied; row order is not kept.

Column: NIHMS301940-supplement-9.xlsx-DAMIP_signatures-Unnamed_1; NIHMS301940-supplement-9.xlsx-of_appearances-Unnamed_1
Genes (29): PDIA6, SLAMF7, MAN1A1, UBE2J1, LST1, GGH, PYCARD, APOBEC3B, SLC35B1, HSP90B1, LILRA1, NLRP12, ANPEP, TNFSF13, CLPTM1L, TNFRSF17, SIGLEC10, CFD, HSPA6, LILRA6, PDIA4, ERLEC1, LILRB1, LILRA3, MANF, ITGAX, TXNDC5, LILRA2, SIGLEC7

Column: NIHMS301940-supplement-3.xlsx-LAIV-Monocytes-Unnamed_2
Genes (704): ZFAND5, PDGFC, CAND1, ZNF589, EPM2A, SLC29A1, PTPN12, MAPKAPK2, IDS, EXOSC10, PSMD14, PRPSAP1, UBE4B, TRPS1, ETS2, FAXDC2, JRK, HDGFL3, TCTN3, NAIP, TRIT1, HBEGF, RAB4A, KLHL18, ZNF106, LILRA3, MEAF6, SWAP70, PLN, DIAPH1, CASP2, ZBTB43, ZBTB40, MMS19, CTPS2, LPAR1, TAF12, MTR, PLXNB2, TRAPPC4, NRBF2, IRF4, ASF1A, ACOT7, PUS7, TCF3, LMNA, EBAG9, CLIP1, UBL3, ERLIN2, CD1E, ADORA3, CCT2, SMAD3, THOC7, VAT1, FLNB, GSTM1, MAP3K12, BIN1, MTHFR, TPM3, RNF126, TMPO, FAM3A, GNPTAB, GGTLC2, CDH16, GMEB1, TBC1D8, RASSF4, GIMAP6, MERTK, NME1, CLN5, R3HCC1, CD163, MTDH, FBXL12, ZNF267, IARS1, NFATC1, NUP50, ANAPC5, KRAS, AKAP13, HIPK3, WBP1L, TNFSF10, DHX16, ETNK1, PHF20, VPS54, ATM, APLP2, ATG4A, FUT7, GIMAP4, NRG1, TLE3, ATOSB, GPATCH1, C1QBP, HSD17B12, ACO1, NR4A3, CALR, PHF1, ASB13, MRS2, TTC17, CPD, RGL2, EPHB2, CEPT1, EREG, FLOT1, KRT10, GALNT2, UBR4, FLI1, CXCL1, AK2, CIITA, JAK3, ESYT1, DDX18, ST6GAL1, TLR6, FTSJ1, MAFF, DLG1, TJAP1, MRPS31, IER2, SNIP1, TIA1, CXCL8, NR4A2, VBP1, MTOR, PDZK1IP1, NAALAD2, RNF146, ENTPD1, ARHGAP19, LY6E, TMPRSS15, FKBP5, CLN8, OTUB1, IL13RA1, DEXI, PAFAH1B1, BCL2, RCAN1, FAM13A, PRPS1, STK38L, GORASP2, SLC35D1, FBXO28, IFNGR1, SMAD7, TNFAIP1, IARS2, SLA, ZNF329, CHUK, SLC16A3, ARF6, LYRM4, IL4R, KDM2A, CYB5R1, COL1A1, OAZ2, STK32B, OGFOD3, PCF11, C1orf50, BRCC3, IL27RA, DIO2, ATR, HNRNPUL2, RASSF7, UTP18, RNF111, GIMAP5, NACA, THBS1, DCAF10, TLR8, WDR7, HPF1, APOOL, MICAL2, PPM1A, TGFB1, STAM2, FYN, ENC1, PLAAT3, GPATCH4, MS4A4A, PXMP4, NABP1, YBX3, LAIR1, FASTKD1, VEGFA, CCDC88C, TOR1A, KIDINS220, EGR1, ELL, STK38, TMT1A, TENT5A, CLEC2D, ZGPAT, BRPF1, MRPL24, NDUFB6, MLXIP, NSD3, CAPN3, MRPS30, RTN1, MDM2, PPP1R10, SIRPA, REL, HNMT, CCND3, ATP2B1, DOK1, MAP1A, MCM3AP, ARAP3, PTEN, CX3CR1, PFAS, MNDA, MAL, HACD2, ABHD2, ZNF394, MPZL1, ARL4C, GLO1, CHD1, FUCA1, FBXL14, GAS2L1, TNFRSF1A, KLHL11, PHLDA2, IFT74, INVS, DNPH1, CCL4, FBXO3, PAFAH1B2, F5, MLX, WWP1, RO60, ARFGEF2, ADGRA2, PLEKHO2, GALC, RTCB, KDM3B, SPDEF, JADE1, GADD45A, PDE4D, CEP57, NUMA1, MBNL2, MINK1, MAN2C1, GAA, NDUFA6, LYST, PFKFB3, MYO1A, ADNP, MTERF3, ANG, PREPL, PURA, ALDH3A2, SIKE1, DYNLL1, DEGS1, NOLC1, SKIL, NBN, POLR2A, SAP30, PIK3CG, APOA2, TBL1X, C5AR1, ZNF202, CPM, STK3, PTGS1, TOPBP1, MLEC, MID1IP1, SLC25A24, CNOT6, NUDT15, SEC14L1, YOD1, MTF2, DERA, TNFAIP2, ENPP4, BHLHE40, SLC15A2, CRTAP, TPPP3, JUN, GALNT10, PBXIP1, SMARCD1, ASPH, FBXW2, TTC9, FOSL2, INPP5A, RAB2A, COG7, MRPS14, PLEK, DPP8, EHD1, IPCEF1, IPO7, C1QA, IFRD1, DNAJB1, IL1RN, SS18L2, UBE2I, VAMP5, LRRC8D, IGFALS, EPRS1, CSF1, CHN2, ZNF32, EFHC1, DSC2, IFT122, ALG13, ATP6V1C1, HSPA1A, MTSS1, RUNX2, TSNAX, EPHB1, SLC22A4, RUNX1, TCL1A, CCSER2, SPOUT1, SRSF11, ZNF224, MBTPS2, MLLT3, ERMP1, NLRP1, DNAAF2, PIGZ, CCR2, FPR3, ZDHHC17, CRISPLD2, SNAPC3, VSIG4, SLC25A40, NEU1, PRNP, LAMP5, PTPN22, SEC23B, TSPYL2, RAB33B, TBC1D22A, SMARCC2, LIMS1, EMP1, HECTD4, THBD, ZNF354A, EGR3, PDK2, AMELY, TRAPPC8, PRKAG1, SH3BP2, TMEM184C, ITGA6, HIPK2, MGLL, PID1, HIP1, ADCK2, AHCTF1, AMMECR1, BMP2K, TMCO1, PUDP, CDC73, KAZN, UBAP1, CCDC25, COG5, IRAK1, CPT1A, CSF2RA, GOSR1, TCP11L1, CAP1, TFIP11, BAZ1A, MRPL3, GM2A, HLA-DOB, MGAT2, C6orf120, HBP1, PREB, EIF2B4, AREG, GK, IPO5, TOR1AIP1, MYCBP, TNNI2, PKNOX1, UGDH, ZNF45, TCP1, IRS2, ANKLE2, LPIN2, ELP5, SLC35A5, LIMK2, VNN1, RESF1, ZBTB10, SMURF2, UGGT2, ASRGL1, PHLPP2, MEF2D, PKP4, CSPP1, BTN2A1, DMXL1, ESR2, IQSEC1, DDX49, DICER1, FCAR, BCAP29, MED20, LY6G5C, GALNT3, IL6, ACTL7A, TRAPPC10, CD209, SPTBN5, TAPBPL, SEC63, XPNPEP1, LDLR, EIF4G1, IFFO1, MAU2, TIGAR, CPPED1, BBS9, RHOT1, ELF4, SMG1, HAL, TOB2, TMEM158, TYRO3, UBTF, ZNF277, TNF, DCLRE1B, SMC5, BCCIP, TFPT, SIRT7, SLC16A1, RECQL5, ACACB, GNL3L, WBP4, DCAF13, SERP1, EGR2, RSRC1, AZI2, SRPRB, TWF1, CCDC186, RPH3AL, SLC6A6, C2CD3, ZMPSTE24, CTDSP1, NEU3, PML, ATF2, ZW10, CIT, ATP4A, MON2, OXR1, RCHY1, APPBP2, KDM6B, GOSR2, PTX3, RAD1, ZMYM6, OTULINL, APAF1, TRRAP, EXOC5, RIPOR2, PLAUR, MEF2C, TPM1, ATP6V1B2, IBTK, NCOR1, CD33, NXN, AGER, MAP3K14, PHACTR1, OASL, CNOT1, SZT2, TSR3, PNMA1, ABCB7, GLS, CD93, PIK3CB, MCTP1, EIF1AX, IGFBP5, TMCC2, KLF2, ANKRD17, CD9, MTRR, RNF185, BNIP1, PTGS2, CXCL3, CD86, PIK3C2A, ZBTB7B, MSL2, ERAP1, TBC1D5, ZFP64, TSC22D3, TASOR, DUSP2, RREB1, ENOX2, CD84, UBE2V2, DUSP6, LCMT1, HCFC1R1, ADAMTSL4, DDIT4, ARFIP1, CYLD, ZNF580, HIF1A, TTBK2, ZBTB11, PIBF1, SOCS3, ENGASE, YES1, UROD, CTBP1, ZNF146, CREBL2, TRIM5, RAB9A, TTC27, DARS2, PLXNA1, HEATR3, GNA13, SULT1A2, PPFIBP2, SAMSN1, IRF7, RABEP1, SEC24A, SMIM7, WDR12, RHOC, PTGER4, MRPL15, MACF1, CD247, MTMR9, MARCHF6, ZFP36L2, ERI2, GNPDA1, FASTKD3, MAN2A1, ZNF226, USP32, ZNF225, OLFM1, COPB1, RAC2, MBNL1, VAMP4, PRPF40A, MBP, GPX3, ZNF3, CHD2, HERC2, NET1, IRAK3, IL10RB, UBE3B, NFKBIE, RAB20, NID1, RETREG2, BTD, PLAGL2, DNAJB2, XRCC4, CNOT3, FKBP1A, PLSCR3, KLHL26, GEMIN4, SMCO4, NPAT, KLF6, TNFAIP3, PLXNC1, TTC3, CLP1, WIPF1, SRPK2, IVNS1ABP, BARD1, ITPR2, RAB3GAP2, SDAD1, DHRS3, HES1, OGFOD1, TM2D1, FUT4, GGA3, BORA, ITCH, SETX, TAX1BP1, TMBIM1, SLC25A37, ANKS1A, CYBRD1, SIGLEC7, RAP1GDS1, RNASE4, SEC14L5, CBX6, ARMC8, RNF6

Column: NIHMS301940-supplement-3.xlsx-LAIV-mDC-Unnamed_2
Genes (615): SAE1, SNUPN, AP3S2, ACAP1, UBE2Q1, AGL, COQ6, MFN1, TTC3, CREM, GABBR1, AXL, ZNF589, MKI67, DVL2, FXN, SMYD2, GNL3L, MARCHF6, PSEN2, RECQL, SPTLC2, CLEC11A, PTGS2, LRIG1, PRDM2, HIPK2, ATF7IP, DGKA, RANBP6, RXRB, E2F5, GPD2, MUS81, SS18, TCF7L2, PLN, CNOT4, GBP1, CCND3, LY6G5C, BBLN, AGO2, SLC25A24, AATF, ASCC3, STX16, MSRB2, ANG, UBXN7, PSD4, WDR45, AFDN, SAFB2, PLA2G7, ELOB, TACO1, TMEM268, TCF20, ST8SIA4, SLF2, FCMR, CDC5L, G0S2, PCIF1, DDX19A, ACTN1, GLYR1, NARS2, LILRB3, PRKRIP1, KPNA2, SPATA2L, TSC22D3, RUSC1, PDE4DIP, DUT, NUMA1, CLPX, BAG2, APPL2, POLR2C, AREG, ASNSD1, KIZ, EHBP1, PRKCI, CDK5R1, PAPSS2, ENPP2, SCAMP1, TAF1C, WAC, TSPAN13, CYRIB, MEF2A, RRP9, TUBB, EIF3J, IGF2R, NOC3L, RIC8A, CHN2, COPB1, TNNI2, PDSS1, FRAT1, JUN, TRIO, SLC29A1, SKIL, POLR3D, RASA1, TNFRSF25, CES2, NPAT, PDCD2, RAD51B, CLK3, ZBTB17, PTGER4, CRTC3, HUS1, RAB29, RTN1, TUT4, ATP8B4, RETREG2, GLG1, SRSF7, TAF12, GSK3B, ERMAP, PTCD1, GPI, PMVK, LUC7L, IL18R1, KMO, LMBR1L, SEZ6L, UBE3B, XPO6, UBE3A, SNRNP35, SUPT20H, MAL, TTLL3, CPT1A, PLCB2, VRK3, HDAC4, ELP3, ZFP64, SPATA6, KLHL7, TMEM147, RAD51C, EP400, KPNA6, BNIP1, SOX4, OGT, C2CD3, IFRD1, CYP51A1, MRS2, DDX27, SLC7A11, SUGP2, JADE2, PCDHGC3, ADAMTS2, PDS5B, ZC3H14, AKAP10, PIGP, ECH1, CCR6, WASHC4, ERAP1, AGO1, GPD1L, MDM2, TCF7L1, SIGLEC7, DLX4, TBL1XR1, SLC48A1, FYB1, TFIP11, ICOSLG, BCAT1, KIF1C, RING1, ASAH1, FKBP5, TMEM106C, DEXI, DNAJC13, GOT1, JAK3, ST6GAL1, ENTPD4, ZSCAN12, INSM1, SLC39A9, C2orf68, CRK, ARFGAP2, MCCC2, NFKB2, MACF1, CRAT, EOLA2, ELMO2, ACSL1, TM2D1, IL13RA1, VAMP1, STAT3, IFNAR1, SYPL1, SNRPB, IVNS1ABP, ANKRD12, RAB20, IFI44, TUG1, RCBTB2, MAP3K2, TMEM41B, ALDH6A1, DTNA, RFXAP, ANKRD40, NR3C1, DUOX1, HMGN4, CDK16, IFIT5, AOAH, CORO1B, ZNF211, DNM2, AGRN, SOS2, CNTRL, ZNF706, SUV39H1, CCNG1, TSLIG2, FASTKD4, ZNF821, FBXW10B, RHOC, TRIM14, EVI5, SRI, YAF2, HEXIM1, MICU1, HPS1, RAD50, TMEM50B, QDPR, KLF12, MAP1A, TFEC, GNPDA1, PJA1, TLR8, RS1, DNPH1, ACSF2, ACACB, PPM1D, UTP14A, FLOT1, FOS, RALGAPB, PPARD, CASP4, PRKD1, OGFOD3, CLCN5, KRT86, STK3, FARS2, TFRC, SYNC, CRIP1, GPR107, HTR7, SEC31B, ADGRG6, MRPS18B, RPL26L1, PRDM4, NAA40, PON2, DARS2, KDM4B, ABCF2, SMAD4, ANAPC10, RAB28, CYTH1, GCDH, ANKLE2, RGS1, POLR3C, SENP5, GRAMD2B, MAP1LC3B, RASA2, MAPK1, TRAPPC4, TENM1, MTDH, OASL, LRRC47, SF1, PLAUR, TMPO, PSPH, HAX1, ZNF672, TIMM9, GBE1, TPGS2, ZNF155, RGL1, PIGG, CD151, KHNYN, MAP7, NUP205, FLII, PLXND1, F13A1, RRP1B, KPNA3, XPO4, DGKE, ETS2, EGR1, TUT7, TXLNA, ASAP2, NR4A3, GORASP2, NCAPG, EXOC7, FOXN2, TESC, SZRD1, CCDC92, CRYL1, MAGOH, ELK3, DCLRE1C, IBA57, ZBTB18, TTBK2, CEP192, CDS2, CMC2, POP5, CTSW, NOL8, FAM124B, MARCHF1, BPTF, BUB1, CD101, TWF1, LSM5, CSF2RA, KRAS, ULK2, CELF1, NUP37, ADISSP, TXNL4A, SRRD, PAQR3, MSR1, CASP2, HEMK1, MAFF, MAPK9, PQBP1, SLC24A1, C1orf56, VCAN, DOK2, PCYOX1L, ADSL, RUNX1, MPZL1, GTF2H5, MRPL15, ZNF331, STAU2, CHUK, ARHGAP25, SLC4A7, ME3, SIAH1, PSIP1, LIAS, CRIPT, TFF3, GAPVD1, SFRP1, FOXJ3, H2AZ2, TRIB2, RNFT1, TRIM38, THAP12, CLTB, ARHGEF2, SPATA20, ISG20L2, GNAL, ABL1, ALDOC, TOR1AIP1, SCN9A, MMP11, HIP1, GLRX2, PRKCA, USP7, HNRNPA0, PTAFR, TAF4, SAR1A, DENND4B, DDX60, COBLL1, ZNF518A, HEBP2, G6PC3, TRNAU1AP, CALM1, DDOST, DZIP3, CZIB, CDK10, UBE2B, USP4, TCEAL2, ZFP36L2, IDS, C2CD2L, EGR3, SLCO3A1, PIK3CA, SH3TC1, SLC25A20, LDLRAD4, CD36, STX17, ZNF419, PTK2, IL15, PCGF2, LY75, CFAP74, SMAGP, CREBL2, ROBO3, NRP1, POLR2H, PIK3C3, ZNF264, TGFBR2, ANKS1A, MTMR4, CD99, LRRC41, ZNF175, NUP153, MYOF, BRD4, PPIE, CASP9, ARIH1, RAB27A, ATP2C1, CCSER2, SNAPC3, DCAF1, DDB2, TUBB4B, NIPAL2, FOSB, PDCD6, PIGB, UBTF, XRCC1, FBXW7, LMO4, TRIP11, TOE1, STAT1, ZNF142, BAG3, ALDH3A2, C9orf78, VPS26C, SP140, PEX7, PSMD5, TMX4, ARMC9, ZBTB40, AKAP6, MOSPD3, MTPAP, PI4KB, EIF2B3, NDEL1, ATP6V1C1, ETNK1, PBX2, RNF24, TRABD, KLF9, SDHC, PTCD3, TNPO1, SMC4, ACADVL, SUPT7L, PTRH2, KLF6, HACL2, FTSJ1, PTTG1, VPS4A, ASH2L, RCOR3, NIPSNAP1, CSNK2A1, PPIA, SOD2, RTRAF, MRPS10, MIA3, CEBPD, LILRA6, ZNF408, TRAM2, CUEDC2, SH3BP4, MID1, IKBKB, VEGFA, VEZF1, PLPP1, ZNF337, TICAM1, ARHGAP1, EOLA1, STK38L, CAPN7, FBXO7, KANSL3, ZMIZ2, AMZ2, LILRB1, SHQ1, CEP350, CD22, PDLIM5, TMCO1, TCAF1, RCN1, MASP2, STX6, VWA8, XPNPEP3, NABP1, CPPED1, SOCS3, CEP112, ENGASE, ZFX, BEST1, LPAR1, MALT1, CUL5, FAM120A, KIAA0040, MCM3AP, IFIH1, NUP155, SMARCA2, NCAM1, SYMPK, MED6, AKT3, NAA16, SLC35A3, NR4A2, MTF1, GTF2A1, EFNA4, ARFIP1, EI24, DCAF7

Column: NIHMS301940-supplement-3.xlsx-LAIV-pDC-Unnamed_2
Genes (1998): SENP6, ANKRD17, HIPK3, FAM3C, TP73, KCND3, SNTB2, GALNT7, OGFOD2, HK3, DMXL1, ARG2, CHD5, ARL1, SEL1L3, TBC1D5, AK2, PDCD10, MTCL2, SEC62, FCMR, CDC14B, GNAL, HSPA6, HSPA4, NINL, TRAFD1, ALAS2, TEX11, PAFAH1B1, CABP1, STARD3, P2RY14, EPHA1, CPNE6, COPS6, COX16, OSGIN1, STMN1, R3HCC1, ALX1, LMF1, PRKAG2, SYNE2, ITSN1, TMEM59, COBLL1, SFI1, GLRX3, IDI1, INTS7, CD79B, ANK3, TIMM17A, TPRKB, SNAP23, IKBKB, CNOT4, MXRA8, SLC12A3, MRPL3, KIR3DL1, CHD9, KCTD14, CRB1, PPP1R11, FBXL8, TMEM131, MSL3, CCDC93, TRIM33, DAD1, DDX27, IL27RA, NAGA, GATA2, GOLIM4, NDE1, GPX7, SCYL2, METTL4, SLC7A8, ENSA, CYRIA, STBD1, OCRL, PRDX4, KPNA2, EYA4, WASF1, PRAMEF12, ASH1L, DCP2, UEVLD, PDLIM5, TREM2, RNFT1, POLM, RRP1B, NPAT, RGS7, NR1I2, PRR5, MSH3, TTC38, MRPS18B, HECTD3, RIT1, THBD, ATM, ST3GAL6, OTULINL, MPZL1, UCP2, VNN2, PRKCD, DIO2, RNF139, REPS1, LYST, PLXNA1, STAT6, TCP11L1, CACNB2, PHKB, CMPK1, TEX15, ACACA, C2CD5, HARS1, ARF3, GPR32, LRP1, TIMP3, ALCAM, CCR2, CYLC1, TMEM38B, RNF130, CCNG2, C11orf21, MT3, PPP1R16B, ZNF226, NRP2, RARB, RAB3GAP2, EML4, NSL1, RHD, CEP68, ZBTB10, ELF4, COMMD4, CLEC4M, ADD1, CAPN10, PAWR, MTDH, SMARCC1, PTEN, TERT, DGUOK, CISD1, SENP3, KDM6A, NKAPD1, CFAP410, RSRP1, CEP57, EPB41L3, GNB1, SH2D3A, HSF2, MMRN1, FAF1, IMPG1, NPEPL1, BIK, TSPAN9, ATP1B1, DDIT3, GYG1, CRACDL, RAD23B, ELK1, PTPRD, APLP1, CCT4, MAD2L1, MSRA, LPGAT1, SIM1, CYP2C18, KIF22, SLC30A9, MED9, ESR1, CTNND2, TK1, MAP3K9, DCTN3, SERPINE1, DUS2, NPHP4, TMEM131L, COPS2, SLC39A6, MIA3, AMD1, AMHR2, KLK10, GP2, OGN, TECTA, EMP1, CRHR1, ZNF202, RC3H2, NOC3L, MTHFD2, FGF12, CHRNG, NCLN, ATG12, INTS5, BMPR2, HUS1, RPS6KA4, BAG6, HIC2, CYBC1, MAK16, LRRFIP2, PNOC, RTN1, TLE4, SMIM8, DUSP3, STAG3, IGFBP7, NDEL1, NFX1, ARL8B, CSNK1A1, EEA1, CA8, HK1, CERS4, DCK, LSM3, DAP3, ADARB1, TCP1, RDH14, RALGAPA1, PLK4, BRF1, SNX13, CALML5, CHRDL1, LILRB2, TSC22D4, OSBPL8, RMDN1, ADAM22, ESD, OBSL1, KLHL24, PIP4K2A, CNGB1, RANBP1, CCL25, TRPS1, CNOT9, ENTPD1, ZDHHC11, SLC35A3, ANKMY2, XPO1, PWP1, DERL2, NUDT3, KPNA1, TMED5, GOLPH3, TRPV1, TCF3, KIF25, WDR47, DNAJC4, NUBP1, TF, NECTIN2, TRIM23, CDC16, CLIP1, ASPHD1, GNB5, ADAM10, PRPF38B, SLC25A30, LRBA, PITPNA, P4HA1, ERO1B, EMC9, ERLIN2, CYP2E1, AUTS2, ERG, ZBTB32, POP4, IQGAP1, HADH, CD55, GPATCH2L, RPS6KA3, FGL1, C11orf24, SCN2A, CAT, SH3GLB1, RUNX1, GAL, ARHGAP12, DNASE1L3, CTNS, NR2E3, CRLF1, FNDC11, EFHD1, CALCA, AKAP13, SOX9, CIAPIN1, EIF2B1, PER2, TNXB, MRFAP1L1, KLHL20, ERBIN, OSBPL9, RTL10, GLMN, FNDC3A, WBP4, CCND2, DNAJC10, ADORA1, PDHB, CCT2, CEP63, GLUL, ZBTB25, KRABD4, ZBTB35, JAK2, CNIH1, STK26, ACSL3, APPBP2, SEZ6L, SLN, MYL6, ANAPC10, IPO5, SLC4A7, CYFIP1, NME8, BTG1, DCAF7, UBAP1, BRPF1, VARS1, TANK, RABGGTB, MAPK14, ADRB2, CASP4, APPL1, CLIC3, ARHGAP6, ATF7IP, IFT122, FAM117A, SLC11A1, KDM4A, TOB2, BCL2L1, EXOSC4, DPT, LGI2, SLC7A1, HCN4, CUL4B, ARHGEF17, PDCD2, SERHL2, TOR1A, ZSCAN31, NCAPH2, TSR1, COTL1, SECISBP2L, FKBPL, TRIM38, IL6R, FEM1B, NDRG4, MYCT1, TAB1, CDR2, ADK, SMARCA5, PPP6C, CSH1, AGO2, KDELR2, RHOT1, EVI5, VDR, C1S, WIPF2, PTPN3, MOG, STN1, SOD2, NAA40, SEC24A, SEPTIN11, IARS2, COIL, MTM1, ITGA6, ATAD2B, EHBP1L1, ACAT1, PKNOX2, DKK4, YWHAQ, TSPAN31, GNPAT, SPG7, MAP4K5, BZW1, ANXA7, BACH1, MBD4, CIZ1, MBP, PCM1, PHF3, MTF2, RIMS3, ICE2, EXOSC2, HIBCH, FLOT1, PSMG1, GLOD4, NAPA, H2AZ2, HIP1, EIF3B, STAP2, CILP, RBBP4, XIAP, SOS2, ALK, PI4KA, NCOA6, CDK2AP1, SLC15A2, TRIM14, RAB20, CHST15, CDK3, UTP25, EIF2S1, FOXN1, MIF, CARF, CACNA1I, TUBA4A, PPP2R5A, SPACA1, ASCC3, C10orf88, RAB7A, IER3, MAGEA3, PPP1R10, PTGS2, FOXF1, ART4, PNMA8A, PFN2, PPP3R1, CEBPA, TCEAL2, MT1E, VPREB3, CDCA4, CCNG1, TBX1, THUMPD1, SLC35A2, MEAF6, ARHGEF7, COPB1, DHFR, TRIP11, RABL3, SNTB1, ANXA2, MPP1, CYP4F8, PTPN22, CCDC59, RPA2, JADE3, PTGER1, TCF25, MT1G, TMEM63A, UBE4B, PYGB, DGCR2, SRGAP3, KIAA1614, ZNF544, NCBP2, ZFP36L2, PRIM1, ELN, CLTC, LEPROT, PPP3CB, LSM5, ANXA4, MAN2A2, PUM1, ZNF207, SUPT3H, NT5C2, SDK2, INHBB, DHX34, DNAJC24, CETN3, ASIC1, NUP160, WASHC4, GALNT3, GMFB, ZNF117, PPDPF, TUBB1, TSNAX, FBLN5, ZNF83, ZNF224, CELF2, DBF4, METRN, FAHD2A, TLL2, IQSEC1, GYPB, SLC61A1, TAF6L, GPD1L, KDM6B, TSC22D3, GRAP2, HELLS, ZNF354A, MBNL1, SHMT2, PJA2, DPYSL2, LAMC1, GCGR, ZFAND3, TDP1, LRPPRC, CCR9, EBP, VPS11, BPNT1, NLRP1, RPL35A, PDGFRA, TSC1, RAPGEF2, APOOL, SRPK2, YJU2, CYFIP2, TNPO2, TRMT61B, GTF2A2, ADI1, COPS8, CDSN, TMED7, PYY, LSM1, KLHL35, ADA, MLEC, MICU2, RPL13, EFHC1, HRK, RITA1, NSDHL, PTGER4, CIAO3, CARD10, RBM38, KIF1A, EPM2A, CTNNA1, TLR7, NUMA1, MCM4, RMDN3, LRRC31, RIPK4, EPS15, P3H2, CCDC91, SCP2, SKIC3, ABHD2, SP2, APOM, SDC1, IGF1, PC, FCN1, CAMSAP1, PLCL2, CWC25, AP1M2, DAB2, SOD3, PEX13, EGR1, LUC7L3, ZNF124, LRRC8D, SYK, SIGLEC8, IARS1, SAE1, MAST2, UBE2J1, HES1, SP110, MUC4, CDKN2A, TPD52L1, TBL2, MCM10, PRDX6, CEACAM6, DDX42, SMAD6, WBP11, ZNF551, LCP2, E2F5, SH3BGR, DDX19A, PLVAP, ERG28, PDLIM4, FKBP5, STAB2, U2AF2, DIMT1, ING2, MAP2K5, ZNF7, CNPY4, ABHD5, MANF, ZMYND11, CDC42EP3, CMAS, SLC17A7, ERC1, ZNF329, RUVBL2, POU3F4, PTP4A3, GNAO1, UST, NBN, PHYHIP, SERINC3, ADAM9, PRMT7, HSPH1, GDE1, RCOR3, SLC7A6, TMEM33, IGFALS, SLC2A2, MIOS, ZNF157, SIDT2, GSPT2, CYP3A4, GIMAP5, ANGPT1, SACS, ELMO2, ERCC1, PYCR3, KLHDC3, RUFY3, HMGCS1, DNAJC9, RBPMS, SLC25A22, TIA1, HSPD1, GPR22, WNT6, DICER1, AZGP1, USP1, CSF2RA, MTF1, HMGB3, COL4A3, CDK2AP2, PTGS1, NCK2, PYROXD1, PRDM10, TACR1, NUP98, KTN1, HMGCL, PHLDB1, S100PBP, TMEM259, SIK1, TMED10, LDLRAD4, SLC4A3, ZNF174, PRMT2IP, PNMT, PKP4, FASTKD1, HS3ST3B1, INTS15, ZCCHC24, CARD8, TNFAIP6, ENTPD6, RPP38, PPP3CA, CD1E, DGKG, WDR37, GMEB1, TBC1D1, MGMT, OSM, NAE1, SYP, NHERF2, WSB2, ATAD2, ATP2C1, TAT, PPIG, RAB33B, PRPF6, WASHC3, GNA11, RRAS2, TRAM2, TRA2A, MSRB2, SESN1, MGAT4A, SCUBE3, ST13, ITGB3BP, ATRX, NMT2, JAG2, ZMYND8, ZNF814, PGAP2, ALDH5A1, RPS28, MCC, RYK, H2AC15, THOC7, CDH15, BGN, PIK3CA, MDN1, PAEP, ACTA2, PRPF31, OSTF1, DNAJC1, PHTF1, PSRC1, SLC11A2, JRK, RAB6B, KHK, UBE2E3, SMG1, BUB1B, RPE, FASTKD2, ACSL4, MUC13, DHX8, NOD1, ZNF609, STX6, RAI14, RFK, CUL7, NDST2, PPP2R5E, COG2, MEGF8, CYP2B6, TWF1, PLSCR1, MALT1, STX18, CCNE2, CENPU, CNTRL, LONP2, MEAK7, NOL8, MED7, RRP12, APOE, PSMD4, CLK1, OGFOD3, PLPBP, CALY, UBL3, DNAJB9, RGS9, N4BP2L2, SNRNP200, EDEM2, RGS1, GMDS, RHOQ, AKAP6, MPRIP, IL6ST, SLC24A1, MTFR1, BUD31, GNAI3, CHAF1A, KSR1, NEU3, BABAM2, EIF3M, CXCL1, AVL9, PSMA1, GPR135, IQCE, ADD3, LAMP2, KIRREL1, TNFRSF10C, RGS4, UBE2C, GPR137, PAIP1, SYNM, CAMK1, AKAP17A, LGALS14, TM2D1, SCNN1A, CD300C, YWHAE, ZFTA, ECHS1, ELF1, HMG20B, ACHE, PDIA5, BTBD3, PRDM2, IFRD1, NIPBL, SPAST, SDF4, USP4, SLC25A46, RAP1GDS1, GLCE, RXRB, PRAMEF11, KCNA5, TTC3, DFFB, FLNB, CLTA, DZIP3, CSNK1E, DMAC2L, UBA6, ZNF195, DLEC1, CAP1, PCDHA10, RBBP6, RFX1, MEF2C, DENND2A, CAPZA1, NIPA2, THOC2, TCN2, POP5, RWDD2B, PAFAH2, IMPDH1, MARCHF7, TMEM184C, EXOSC8, SLC25A32, GSG1, EXOC7, SLC16A8, GLO1, TDG, PLXNA2, RPA3, ITPKC, MTMR1, NTRK2, ELAVL1, WAPL, GHRH, B3GNT3, DR1, MFN1, AREG, KRCC1, TGM4, DYNC1H1, PLEC, ANKFY1, SGK1, ARHGAP17, STAM2, SAPCD1, QKI, TPD52, RARA, POGLUT2, MDFIC, SAMD9, ZBTB18, PDGFB, SEL1L, KIR2DL5A, TAX1BP3, LLGL2, CCND3, RPS6KA2, PSMB8, ATF7, DAAM1, NADK, AGA, VPS41, HOXB5, LARP4B, GART, CFAP298, TRIM45, UQCR10, SLC26A6, ALDH4A1, PLEKHB2, SCYL3, ETNK1, GNL3L, SCLY, ZFHX2, CEP76, TBCC, CDC34, YKT6, ECPAS, NCAM1, DNAI1, ADCY6, TRDMT1, OXSR1, NELFCD, WFS1, LAMB1, DGKA, TUBG1, CHST11, CACFD1, EIF2S2, CTBP2, GATAD1, MACF1, TBCCD1, ZNF292, CAMK2B, HMG20A, SETD6, FCGR2C, BAZ1A, TMEM185B, UBR5, C1orf50, MARCKS, COX11, AZI2, ZNF277, STIM1, HNRNPDL, POLR3C, MATN1, RASSF4, MED28, SLC14A2, AGPAT5, ITGB4, UQCRB, CTSB, ACAN, CTBS, TOPBP1, RIOX2, PARP2, LIMK1, MED31, N4BP1, GRHPR, IRGQ, MEX3D, ITGA4, FLT3, SNAPC4, EDRF1, P2RX2, RBMS1, PRELID3B, NUP210, IL6, API5, TNFAIP2, RAP2C, GCHFR, DPP3, UCHL3, APOBEC3G, USP46, AK1, GABRG2, FN1, TFCP2L1, RUBCN, ATP10A, RRP15, MTX2, CKB, ARHGEF11, TLX2, RIF1, ABRAXAS2, PSMD2, TCF4, SUN1, POLR2J2, SNAPC5, NOP56, CCK, RET, SRSF6, TLR8, RTN2, UBE4A, MEF2A, RETREG2, WARS2, SOCS1, WDR59, IGFBP5, COL11A2, BTNL8, TEX10, SERP1, EID1, KLK1, RPAP3, KPNA5, NOTCH4, POU4F1, TNPO1, SAC3D1, CYP2C9, SLC4A4, MMP25, USP15, UTP11, FRMD4A, RALBP1, MFAP5, TGOLN2, CALB1, ENOX1, NKX2-5, ASAP3, C1QBP, PUM2, ITPR2, CAPZB, PIK3CB, LPCAT4, ZC3HAV1, WIZ, BCL2L11, TMUB2, CHTOP, SH3BGRL, CLCN7, NSD2, HK2, PDE4D, SMURF2, PSEN1, R3HDM1, SUGP1, PMP22, DMTF1, CCDC86, SP4, CEND1, VSNL1, AP2B1, GALNT6, ARF4, OBSCN, LMNA, GOLGA4, CACNA1H, ALG5, SRPX2, CDH4, TIMELESS, LCMT2, RAB23, KAT5, CHAT, RIOX1, KLHDC2, LEFTY1, SCARB1, CYP2C8, SULT2B1, ENPP4, SH3BP4, MSH6, ACSF2, SIDT1, NPIPB3, GHSR, ITPK1, VCL, GORASP1, NPEPPS, CXADR, KPTN, FHL1, MFNG, FGF3, GPR68, DCT, EPHB1, MED27, EPN1, ATP9B, RNF126, BLVRA, YIPF6, MPV17, TROAP, LRCH3, POMC, TUBB3, MAP3K5, EXOG, MYBPC2, INO80D, SEMA3F, FDFT1, FABP2, PRKD2, NUDT15, KPLCE, CREBZF, CDK12, NFAT5, SLC1A4, GLRX, CCDC90B, INTS6, APOC2, SLC9A6, TCTN2, NCR2, GBP1, CYB561, COL6A1, PDE12, PDE4DIP, BTG2, HGSNAT, BLMH, SUPT20H, CRYBA4, ZNF189, ZFR2, PFKFB4, SNAPC2, SIGLEC7, COL7A1, MRPS16, SRPRB, PAXIP1, ZNF106, DPP8, TRAPPC8, RCAN1, EZH1, CREBL2, KIAA0040, TMEM70, ZSWIM8, CAPNS1, SPX, SERPIND1, SLF2, CORO1B, HAO2, GAREM1, LHPP, BTAF1, EPRS1, CNDP2, KLHDC10, BBS4, IL4R, RBM41, MAP3K19, ARFGEF2, VPS28, MR1, GLTP, H2AC6, SLC19A1, RAB38, TRAPPC10, ZNF324, ARL3, SLC6A2, BRIX1, SEMA7A, UBE2B, MAST4, ZNHIT6, CUEDC1, TNS1, PDIA6, HAUS3, C12orf43, NR4A3, TRIM31, UPF3A, PPP3CC, MICB, ANKRD49, RAB40B, IPO7, PTAFR, CSF3, NR0B1, SPOP, UBE2L3, RNF13, HSPA13, FECH, PPP2R5C, ISL1, LRRC40, PTPN11, OPN3, SOX15, ZC3H14, IL18RAP, BTK, FANCI, RBM8A, INPP4A, MB, SLC33A1, CAPN7, ANKRD10, ARIH1, PEPD, PARVB, RDH11, WIPI1, LAPTM4B, HSD17B8, PURA, ADAM19, DLAT, PAIP2B, ASNSD1, MOXD1, SLC16A7, AKR1C4, TPM4, TFCP2, ATXN10, GAS1, MRPS12, ERAP2, SC5D, SLC2A4RG, KMO, DSG2, CRYBG2, CLCN3, CD24, TRAK1, ACVR1B, IRF6, DMAC2, ID2, WDR1, TLN2, F12, MAGEA10, ABCF2, IFI30, PBX2, PQBP1, WDR3, TACC1, ASNS, ENOPH1, BEX1, CDC42EP4, ABCC4, PRKCI, SEMA6B, SKI, PTBP3, RGS2, SDHAF3, INSIG1, CD28, UBTF, ASF1A, ZNF76, NCBP3, BIN1, LAMA2, CASQ1, ATP2A2, TBC1D9B, NCF4, SNCA, AQP2, DNAJC13, DERA, VAV3, RFC1, PPP1CC, ZNF536, EXPH5, SLC18A2, ARAP2, HS3ST1, RRP9, UBE3A, PBX3, CDC42, POT1, RNF122, CUL5, UBE2H, IBTK, ARHGAP26, THTPA, CSRP2, CSE1L, DCUN1D4, UBA2, DHDDS, QTRT1, CCDC47, PEX19, PSMD14, BIRC5, IL1B, CELF1, SEC22B, MAFK, HS3ST2, ODC1, DIAPH1, EHD1, TBK1, ZCCHC14, M6PR, KDM3B, SLC38A1, CARS1, VWA7, VAX2, IFT74, TNFSF14, TMEM14A, MTERF3, CMTM6, MATR3, TBX3, TMEM50A, ZC3H15, PRKCA, ATP6V1A, LTN1, RO60, CCNT2, BBS9, BDKRB2, GK, CEACAM1, CMKLR1, DNAJC8, VAMP1, MCOLN3, XRCC5, GOSR2, SFTPC, UPF2, TMX4, ATRAID, TM9SF1, RRN3, EBNA1BP2, TNFRSF10B, CFHR5, USP6, CAND2, SLC39A4, AAK1, RHBDL1, CALR, MAPK1, TPGS2, RBM15B, DARS1, SMAD3, MAP1LC3B, OAT, ECH1, DECR1, ADGRG1, PCDHGC3, CDYL, AGTPBP1, ASL, CSNK1D, ELSPBP1, SMTN, ZNF467, PRPF8, HBEGF, CDA, MLX, PTPRH, KRTAP2-4, RMND5B, SLC43A3, NDRG2, PLA2G3, WSB1, SLC24A2, ST3GAL1, PPIA, OXCT1, NOTCH3, SLCO3A1, UBR7, FLOT2, RBCK1, COPZ1, PDE2A, DRC8, YAF2, LRRC61, PRDM8, FOSL2, MBD1, TAF12, OPA1, RAD17, RDX, PCBP3, RYR3, ERMAP, MEGF6, PLXNC1, ETV7, WDFY3, PPIL2, CEP290, TRIM27, SLC35C1, CUL4A, ZMIZ2, NEK9, COX15, FLNC, RGS10, SIL1, LARP6, GRK3, NAGLU, RAB3B, PFKFB2, PWP2, MTHFR, EIF3G, HSBP1, AFG3L2, ACP5, MPIG6B, SLC6A11, MRPL48, OXR1, GTF3A, RPS6, FUT4, PLAUR, PDZK1IP1, USP32, ZNF337, CNOT1, SETX, PBXIP1, ITIH4, LPCAT3, VPS45, F11, ATP5F1C, ZNF148, FZD10, ISG20, NKX2-2, ARK2N, TSC22D1, NECAP1, MTRR, PLIN3, STARD8, ASMTL, CD164, LYRM4, ITGAV, SMIM7, FGF5, TOP3A, ENPP2, NRP1, NPM1, FXYD6, FAIM2, PRPF4, ZMYM2, TEX30, LAMP5, SLC6A8, NAA11, PNISR, MAD1L1, TBC1D4, KARS1, MON2, ENGASE, CRIM1, TLR6, OCA2, VPS26C, TCL1A, TMEM39A, PDE4A, ARHGAP15, KRT6B, TUSC2, TUBB4B, GPR107, MAPKAPK3, MOAP1, FH, WDR70, CHFR, HSD11B1, CFLAR, EPN3, OR2C1, ATP13A3, U2SURP, RIPOR2, RABGAP1L, EXOC5, NR3C1, DDX6, HOXD13, DUSP6, PSEN2, SRCAP, GTF2H5, CPAP, KLHL22, CRELD2, TOM1L2, ELOVL2, AFF1, FGFR2, GADD45A, CLCN4, SHQ1, B9D1, MLXIPL, GPR183, KRT10, PPP2R5D, FIBP, PAPOLA, CRYGD, CCDC71, RRBP1, SLC5A3, TNNC2, CEP350, CADM4, KCTD5, GNS, RCN2, L1CAM, PIP4K2B, HEG1, ADAM8, EGLN1, TNFRSF25, H4C8, KLRG1, APC, CHPF2, THAP1, NEUROG2, APAF1, LIN37, ACTR6, VEGFA, TASOR, DPYSL4, GATA1, PAX6, RANBP3, FBXO11, ADCK2, ROCK1, TDRD3, INTS1, COMT, BMP2K, SPINK5, AACS, MARCHF6, EAF2, IL15, RAD51B, CPD, TTC13, SEC31A, DCAF4, JAK3, HSPA5, GPER1, MAPK12, PSMB6, ASXL2, CDK5RAP1, CUTC, PDHA2, IRF2, SPTBN1, MRS2, ACY1, DDX31, SPTB, RPF1, TUBB, ERAP1, AKAP8L, RCOR1, CREB1, PPARD, UBR2, KCNAB1, GABARAPL1, LMTK2, CHIA, ADCY3, EIF5B, ENO1, MRPL2, TBCD, SUZ12, SNRPN, SFSWAP, WBP1L, PTBP2, ALG13, SLC35D1, TAF4, GPBP1L1, ALX3, GALNT1, XRCC4, KIN, THAP7, EIF3J, MYCN, GRPEL1, ZBTB43, ZMYM4, RNF14, DESI1, DNTTIP2, MTR, IQCC, LTBP4, DCAF13, MYB, SMYD2, MCUB, SEC23B, TOR1B, DDX11, DENND4B, RSL1D1, SCGB2A2, OAS1, WDR76, REXO2, DAPK1, CCR1, UBAP2L, MST1, SNAPC3, SUMO1, LDB3, DTX2, RBM10, TAF1B, ERP44, FAR2, CHAD, UBA3, MAGEH1, RBL2, KCTD20, BSPRY, MRPL33, MAP7D3, DESI2, H1-1, ITIH2, FCAR, IFT52, FMR1, HSDL2, ATF1, CACNA1A, ISCA1, AMIGO2, ATXN1, CLPS, BUB3, TMPO, BANK1, METAP1, PTP4A1, NECTIN3, SPOUT1, PRNP, BCL11A, DOCK6, HTR1D, TMCO1, ADTRP, AKT3, ICOSLG, SCD, MKI67, DOCK5, GUCA1A, CCL5, LHFPL2, EMC2, CACNA1E, SPAG9, SCAMP4, REST, S100A10, DOK1, RABEP2, GLS, CLBA1, TBPL1, ZBTB33, KCNIP2, SLC25A37, FIRRM, ETV1, USP9X, CHD4, RSAD1, FAM13A, FEZ2, MTOR, SKIC2, HMGCR, LIMS1, GGH, ADNP, RAD51AP1, MSL2, CCT6A, PRKDC, AVPR1A, PPP1R12A, PGM1, AIMP2, ME1, UCN, CALCRL, PCMT1, RHEB, ST7L, NR4A2, ZNF606, CACNB3, DYRK1B, HMOX2, PEX10, PCCA, RASA1, RBM28, STAMBP, MAT2A, PCGF1, PLAAT3, GSPT1, FKBP6, MRPS15, GATB, TRAM1, NOL9, URI1, ZNF154, DXO, OTUD4, ANGEL2, DLGAP4, SRF, SMARCAL1, POLR3D, SDHB, KYAT3, DTNA, TMCO6, BEX4, DLG5, CAMK2G, EFCC1, GAS7, PHKG1, CHST4, NFYC, FBLN1, SMAP1, UBFD1, ARHGAP24, SSBP2, PRKACB, UBE2D3, NFU1, TMBIM6, PRSS22, EFR3A, HOOK1, GSTM4, CSNK1G2, HAPLN1, CSNK1G1, RFWD3, SCN9A, CDK13, KCTD12, PPP2R3C, IER2, TUBGCP4, LIMCH1, KMT5A, AJAP1, CAPN15, FLI1, MYCBP, CBX1, RNF11, GGA1, PAK2, PVR, MAP3K7, ITGA3, ASCL1, ATF2, PLEKHO2, CREM, CFAP20, ITGA2B, SHISAL1, KMT2A, FYN, IL2, PRELP, ST6GALNAC4, CITED2, PPP2CB, RAB5A, TTF1, ATG2A, AAR2, ST6GALNAC2, NFYB, MBNL2, RNF8, MUC1, WAC, AR, DMXL2, SMG7, MSMO1, POLG, PRRX2, VASH2, CMKLR2, SLC16A5, IL13RA1, FADD, MICAL2
